Paper: PMC11465563 (part 1 of 6)
Gene lists read by software from the paper's tables and supplementary files (Rummagene). Names were converted to human gene symbols, whatever the organism studied; row order is not kept.

Column: 13059_2024_3407_MOESM1_ESM.xlsx-Table_S2c-Supplementary_Table_2c_Human_Tumor_Programs_-_Top_1000_genes_ranked_by_cNMF_gene_scores
Genes (980): AASDHPPT, ABCG1, ABHD2, ACAP3, ACLY, ACOT7, ACP1, ACTR2, ACTR3, ADAMTS7, ADGRB1, ADRM1, AEN, AGAP1, AHSA1, AKR1B1, ALDH18A1, AMD1, ANKRD44, ANKRD54, ANP32A, AOPEP, AP1M1, AP2M1, AP3D1, APBB2, APEH, APEX1, APLP1, APMAP, APOD, APRT, ARC, ARFGEF3, ARG2, ARHGAP35, ARHGEF7, ARL2BP, ARL4A, ARL6IP5, ARMCX5, ARPC2, ARRB1, ASAP1, ASCC2, ASCC3, ATCAY, ATG2B, ATIC, ATL1, ATOX1, ATP10B, ATP1A1, ATP1B3, ATP5F1A, ATP5IF1, ATP5PB, ATP5PF, ATP6V0B, ATP6V0E2, ATP6V1E1, ATXN10, B4GALT2, B4GALT6, BACC1, BAG1, BAMBI, BASP1, BAX, BCAS1, BCHE, BEX1, BEX2, BEX3, BEX4, BEX5, BIRC5, BLVRA, BMP6, BMP7, BMPR1A, BOLA2, BOP1, BSG, BTBD6, BZW1, BZW2, C11orf24, C11orf58, C11orf96, C19orf53, C1QBP, C1orf21, C2orf72, CABIN1, CACNG4, CALY, CAMSAP2, CAPRIN1, CASK, CAT, CAV2, CBX3, CCDC124, CCDC50, CCDC85B, CCDC90B, CCND1, CCT3, CCT4, CCT5, CCT6A, CCT7, CCT8, CDCA7L, CDH13, CDKN1A, CENPN, CENPW, CENPX, CERS4, CES1, CFAP20, CFL1, CHGB, CHLSN, CHST11, CHST8, CIAO2A, CIAPIN1, CISD3, CKMT1B, CLPTM1L, CMTM5, CMTM8, CNDP1, CNDP2, CNP, CNPY2, CNTN1, COA3, COA4, COBL, COL11A2, COL20A1, COL9A2, COL9A3, COMMD1, COMMD5, COMMD6, COMMD7, COPS9, CORO7, COTL1, COX16, COX17, COX5A, COX7A2, CRMP1, CSK, CSNK1G2, CSNK2B, CSPG4, CSPG5, CSTB, CTBP2, CTTN, CTXN1, CTXND1, CXADR, CYB5A, CYB5R3, CYB5R4, CYFIP2, CYP26B1, CYRIB, CYTL1, DBNL, DCTPP1, DCUN1D5, DCX, DCXR, DDB1, DDB2, DDX1, DDX24, DDX49, DDX5, DEAF1, DENND5A, DGCR6L, DHCR24, DHCR7, DHRS13, DHX36, DIAPH1, DIAPH2, DNER, DNMT1, DOCK10, DOCK9, DOK4, DPYSL4, DRG1, DTD1, DTNB, DUSP26, DUSP6, DUT, DYNLL1, DYNLL2, EBP, EDC4, EEF1A2, EEF1B2, EEF1E1, EEF1G, EEF2, EEIG1, EFS, EHD4, EHMT2, EI24, EID1, EIF2AK1, EIF3B, EIF3D, EIF4A1, EIF4A2, EIF4A3, EIF4G1, EIF4G2, EIF6, EIPR1, ELAVL1, ELOVL5, EMC4, EMC6, EMC9, EMILIN2, ENC1, ENTR1, EPB41, EPB41L2, EPN2, ERBB3, ERGIC1, ERH, ETFB, ETV5, EVI5L, EVL, EWSR1, EXOSC4, EXTL1, EYA1, FA2H, FABP7, FADS1, FADS2, FAF2, FAM107B, FAM131B, FAM20C, FAM222B, FAM229B, FAM32A, FAM89A, FAM89B, FANCI, FARP2, FASN, FAU, FAXC, FBLIM1, FBN3, FBRSL1, FBXO7, FDFT1, FDPS, FDXR, FERMT1, FGF12, FIBP, FKBP1A, FKBP1B, FLNA, FLOT2, FRMD4B, FSCN1, FSD1, FXYD6, FYN, G3BP2, GADD45GIP1, GAL3ST1, GAL3ST4, GALNT1, GALNT9, GAMT, GCHFR, GDE1, GIPC1, GJB1, GLCCI1, GLO1, GLS, GNAL, GNAS, GNB1, GNG10, GNG4, GNG7, GNPTAB, GOLGA8B, GOPC, GOT2, GPC2, GPD1, GPR155, GPR17, GPR27, GPR85, GPRIN1, GPSM1, GPX4, GRB10, GSTA4, GSTP1, GSX1, GTF2A2, GTF2I, GTF3A, GTF3C1, GTF3C6, GUCD1, GUK1, GYG1, H1-10, H2AZ1, H2AZ2, H3-3A, HAPLN1, HAUS1, HDAC2, HDDC2, HDLBP, HERC2, HGS, HIKESHI, HINT1, HIPK2, HMG20A, HMGA1, HMGCR, HMGCS1, HMGN1, HMGN2, HMGN3, HNRNPA2B1, HNRNPA3, HNRNPAB, HNRNPC, HNRNPD, HNRNPK, HNRNPM, HOXA7, HR, HSBP1, HSD17B12, HSP90AA1, HSP90AB1, HSPA8, HSPD1, HSPE1, IAH1, IBTK, IDH2, IDI1, IER3IP1, IGF2BP2, IGFBP2, ILF2, ILF3, IMP3, IMPDH1, IMPDH2, INAVA, INSIG1, ISYNA1, ITGA9, ITGAE, ITGB5, JPH3, JPT1, JPT2, KANK1, KARS1, KATNB1, KCNQ2, KDELR2, KDM1A, KEAP1, KHDRBS3, KIF13A, KIZ, KLHL7, KLK6, KLRC2, KLRC3, KRT10, LAGE3, LDHA, LDHB, LEO1, LEPROTL1, LIMA1, LIMD2, LIMS2, LMCD1, LMF1, LMTK1, LNX1, LSM3, LSM4, LSM5, LSM7, LY6E, LY6H, LYPD1, LYSMD2, MAD1L1, MAD2L2, MAGED2, MAGEF1, MAML2, MAN2A2, MAP2, MAP2K4, MAP4K5, MAPK12, MARCKSL1, MBNL3, MBP, MCAM, MCM7, MDFI, MFSD12, MICAL1, MIDN, MLLT11, MMAB, MMADHC, MMP17, MMP2, MOG, MPI, MPZL1, MRM2, MRPL12, MRPL21, MRPL3, MRPL32, MRPL36, MRPL41, MRPL49, MRPL57, MRPS17, MRPS18A, MRPS18C, MRPS23, MRPS24, MRPS26, MRPS34, MRPS7, MSANTD4, MTCH2, MTHFD1, MTHFS, MVD, MXRA7, MYC, MYH10, MYL12A, MYL12B, MYL6, MYO9B, MYRF, MYT1, MZT2A, NALCN, NAP1L3, NAP1L4, NAP1L5, NAXE, NBDY, NCKAP5, NDUFA11, NDUFA6, NDUFAB1, NDUFAF2, NDUFAF3, NDUFAF8, NDUFB8, NDUFB9, NDUFC2, NDUFS5, NDUFV3, NEDD8, NELFE, NENF, NEU4, NGRN, NHERF1, NHERF2, NHP2, NIPAL3, NIPSNAP1, NIT2, NKX2-2, NLGN2, NLGN4X, NME1, NME2, NOC2L, NOL7, NONO, NOP10, NOP56, NPAS1, NRIP3, NSG1, NT5C3B, NT5DC2, NT5E, NTSR1, NUCLEOLIN, NUDT1, NUP42, OAZ1, ODC1, OLFM1, OLIG1, OLIG2, OMG, OTUB1, P2RX5, PA2G4, PAM16, PAPSS1, PAQR4, PARD6G, PCBP1, PCBP4, PCCB, PCMT1, PCMTD2, PCNA, PCSK1N, PDCD5, PDE4B, PDE7B, PDGFRA, PDIA3, PDIA6, PDPN, PDX1, PDZD2, PDZRN3, PEBP1, PEPD, PFDN2, PFN1, PGK1, PGP, PGRMC1, PHACTR3, PHB1, PHC2, PHF14, PHLDA1, PHLDA3, PHLDB1, PID1, PIDD1, PIK3R2, PIM3, PIN1, PIN4, PITX1, PKM, PLAT, PLCB4, PLEKHB1, PLEKHH1, PLLP, PLPP2, PLPP4, PLPPR1, PLSCR3, PLXNB2, PM20D2, PODXL2, POLD2, POLE4, POLR2E, POLR2F, POMP, POU3F2, POU4F1, PPA1, PPFIA2, PPFIBP1, PPIA, PPIB, PPP1CA, PPP1R14B, PPP1R14C, PPP2R1A, PPP2R2B, PPP4C, PRDX2, PRDX5, PREP, PRKAR1A, PRKAR1B, PRKCZ, PRKDC, PRMT1, PRMT5, PRPSAP2, PRR36, PRRX1, PSAT1, PSMA1, PSMA2, PSMA4, PSMA6, PSMA7, PSMB1, PSMB3, PSMB5, PSMB6, PSMC1, PSMC3, PSMC6, PSMD13, PSMD2, PSMD3, PSMG3, PSMG4, PTBP1, PTCHD4, PTMA, PTPRN2, PTPRZ1, PTS, PUF60, PYCR1, PYGL, QDPR, RAB11A, RAB33A, RAB3C, RABEP1, RAC1, RAC3, RAMP1, RAN, RANBP1, RASSF7, RBBP7, RBM4, RCC2, RCN2, REV3L, RIN2, RIOX2, RIPPLY2, RLBP1, RNASEH2C, RNF125, RNF144A, RNF157, RNF175, RNF187, RNF44, RNF7, RNPEP, RNPS1, RPA3, RPAIN, RPL14, RPL15, RPL17, RPL19, RPL22, RPL22L1, RPL31, RPL35A, RPL36AL, RPL39, RPL4, RPL5, RPL7A, RPL7L1, RPL8, RPLP1, RPS12, RPS13, RPS17, RPS19BP1, RPS27L, RPS3, RPS4X, RPS6KA1, RPS6KB2, RPS7, RPS8, RRM1, RRM2, RRP1B, RSL24D1, RTL8A, RTL8B, RTL8C, RTN4, RTN4RL2, RTRAF, RUNDC3A, RUVBL1, S100B, SAFB, SALL3, SAMD4A, SAMD5, SAP18, SAPCD2, SART1, SBK1, SCAND1, SCARB2, SCG3, SCN1A, SCRG1, SCYL1, SDHAF2, SEC11C, SEC13, SEC61B, SEL1L3, SELENOH, SELENOT, SELENOW, SEPTIN6, SEPTIN7, SEPTIN9, SERBP1, SERF2, SERINC2, SERPINE2, SESN1, SET, SF3A1, SF3B2, SF3B6, SGK1, SGTA, SH3GL1, SH3KBP1, SHC3, SHISA5, SHROOM2, SIK3, SIRT2, SIVA1, SKIC8, SLAIN1, SLC1A1, SLC22A17, SLC25A1, SLC25A11, SLC25A5, SLC26A2, SLC26A4, SLC35F1, SLC35F2, SLC43A1, SLC44A1, SLC5A4, SLCO4A1, SLIRP, SMAP2, SMARCA4, SMARCE1, SMDT1, SMIM20, SMIM7, SNAP91, SNCA, SNCB, SNRPA1, SNRPB, SNRPB2, SNRPC, SNRPD1, SNRPD2, SNRPE, SNRPG, SNRPN, SNTB2, SNU13, SNW1, SNX1, SNX10, SNX22, SOD1, SORBS2, SOX10, SOX11, SOX6, SOX8, SPNS2, SPRY4, SPTBN2, SQLE, SRP14, SRP19, SRPRB, SRSF2, SRSF3, SRSF7, SRSF8, SSBP4, SSRP1, ST13, ST3GAL5, ST3GAL6, ST6GAL1, STARD3NL, STIP1, STK10, STMN1, STMP1, SULF2, SUMO1, SUMO2, SUPT4H1, SUSD5, SYNCRIP, SYNE1, SYNGR2, TACC3, TACR1, TAF10, TALDO1, TANC1, TARS1, TBC1D16, TCAF1, TCEAL2, TCEAL4, TCEAL5, TERF2IP, TF, TFDP1, TFEB, TFPI2, TGFA, TGFBR1, THOC7, THY1, TIMM10, TIMM13, TIMM17B, TIMM8B, TIMP4, TK1, TLCD1, TLE5, TLX2, TM4SF1, TM7SF2, TMA7, TMED3, TMEM106C, TMEM121, TMEM163, TMEM179, TMEM229B, TMEM230, TMEM256, TMEM98, TMOD1, TMSB10, TMSB15A, TNFRSF10B, TNFSF13B, TNK2, TNNT1, TOMM5, TOMM6, TOP1, TOP2B, TPGS2, TPI1, TPM1, TPM4, TRAF3IP2, TRAF4, TRAPPC2L, TRAPPC4, TRIAP1, TRIB2, TRIM27, TRIO, TRIR, TRMT112, TRNP1, TSLIG1, TSPAN13, TSPAN17, TSPAN7, TSPO, TSPYL1, TSPYL2, TTC3, TTC9B, TTL, TUBB, TUBB3, TUBB4A, TXN, TXNDC17, TXNL4A, TYMS, UBE2E3, UBE2F, UBE2I, UCHL1, UCHL3, UGDH, UGT8, UHRF1, UQCC3, URI1, USP24, VAPA, VARS1, VGF, VKORC1, VLDLR, VMP1, VPS4B, VSTM2B, VXN, WASF1, WDR83OS, WIZ, WRNIP1, WSCD1, XPC, XRCC5, XRCC6, XYLT1, YBX1, YDJC, YWHAB, YWHAG, ZBED4, ZC3H7A, ZCCHC17, ZCCHC24, ZDHHC2, ZDHHC20, ZMAT3, ZMYND8, ZNF207, ZNF469, ZNF664

Column: 13059_2024_3407_MOESM1_ESM.xlsx-Table_S2c-Unnamed_1
Genes (952): A1BG, A2ML1, ABCB8, ABCD2, ABCD3, ABHD8, ACAA2, ACAT2, ACO2, ACOT11, ACOT13, ACOT2, ACSBG1, ACSL6, ACSS1, ACTB, ACTN2, ACYP2, ADAMTS7, ADCYAP1R1, ADD1, ADD2, ADD3, ADGRA3, ADGRB2, ADGRG1, ADGRV1, ADHFE1, ADORA1, AGL, AGPAT3, AGT, AHCYL1, AHCYL2, AIF1L, AIFM3, AIG1, AK4, AKAP19, ALDH1L1, ALDH2, ALDH4A1, ALDH5A1, ALDH6A1, ALDH7A1, ALDOC, ALKBH7, AMER2, AMIGO1, AMPD2, ANK2, ANKRD35, ANKRD9, ANOS1, ANXA5, AP3D1, APC, APC2, APLN, APOE, APP, AQP1, AQP4, ARFGAP3, ARHGEF10L, ARHGEF26, ARHGEF4, ARHGEF40, ARHGEF6, ARL6IP5, ARL8B, ARLN, ARPP19, ASB3, ASCL1, ASTN1, ATAD3C, ATF4, ATL3, ATP13A4, ATP1A2, ATP1B2, ATP2A2, ATP5F1A, ATP5F1B, ATP5F1D, ATP5F1E, ATP5MC3, ATP5ME, ATP5MF, ATP5MG, ATP5MJ, ATP5PB, ATP5PF, ATP6AP2, ATP6V1D, ATP6V1F, ATPAF1, AURKAIP1, AUTS2, AXL, B3GAT2, B4GALNT4, B4GAT1, BAALC, BAD, BAZ2B, BBOX1, BCAN, BCAP29, BCAR3, BCR, BDH2, BEX3, BIRC2, BLM, BLOC1S1, BMAL1, BMP7, BRINP2, BSG, BTBD1, BTBD17, BTBD3, C18orf32, C19orf25, C19orf53, C1QTNF1, C1orf122, C1orf53, C2orf72, C6orf62, CA12, CA2, CACHD1, CACNA1G, CALCRL, CALD1, CALM1, CALM2, CALR, CALU, CAMK2D, CAMK2G, CANX, CAPNS1, CARMIL1, CASP9, CASQ1, CASTOR1, CBL, CBR1, CCDC80, CCND2, CCNI, CCNL2, CD164, CD302, CD63, CD81, CD9, CD99, CDC34, CDC42EP4, CDC50A, CDCA7L, CDK2AP1, CDKN2C, CDO1, CELSR2, CEND1, CERS1, CFL2, CHCHD2, CHKA, CHL1, CHMP2A, CHN1, CHPT1, CHRD, CHST1, CHST10, CKB, CLEC2B, CLIP3, CLPTM1, CLTC, CLU, CMPK1, CNN3, COL25A1, COL5A2, COL5A3, COMMD6, COPE, COPS9, CORO2B, COX20, COX4I1, COX5B, COX6A1, COX6B1, COX6C, COX7A2, COX7B, COX7C, COXFA4, CPE, CPNE5, CRAT, CRIP2, CRTC3, CRYAB, CSPG5, CST3, CTNNA2, CTNND2, CTSB, CTSD, CTSH, CTSK, CTSL, CYCS, CYP46A1, CYP51A1, DAD1, DAG1, DAND5, DBI, DCLK2, DCTN6, DCUN1D4, DDAH1, DDR1, DDRGK1, DDX17, DDX3X, DECR1, DENND2A, DENND2B, DGLUCY, DHCR7, DIO2, DIPK1C, DISP3, DLD, DLL3, DMAP1, DNAJB6, DNAJB9, DOCK7, DPP6, DST, DTNA, DTX1, DYNC1H1, DYNC1LI2, ECH1, ECHDC1, ECI2, EDF1, EDNRB, EEF1A1, EEPD1, EFEMP1, EFHC1, EFHD1, EFHD2, EFR3B, EGLN3, EIF1, EIF2B4, EIF3K, ELOVL2, ELOVL5, EMILIN1, ENHO, ENKUR, ENO1, ENTREP1, EPAS1, ERG28, ETFRF1, ETNPPL, ETV1, EZR, F3, FABP7, FAM107A, FAM167A, FAM181B, FAR2, FARP1, FBXL5, FBXL7, FCGRT, FDFT1, FDPS, FERMT2, FGF1, FGFR3, FHIP2B, FHL1, FHL3, FIS1, FKBP9, FLOT1, FMNL2, FN1, FNBP1, FNBP1L, FOXG1, FOXL2NB, FOXO1, FTH1, FTL, FXYD1, GABARAPL2, GABBR1, GADD45G, GADD45GIP1, GAPDH, GAREM2, GAS2L1, GASK1A, GASK1B, GATM, GBP3, GFAP, GJA1, GJB2, GLUD1, GLUL, GNAI3, GNAS, GNG5, GOLGA7, GOLM2, GPI, GPM6A, GPM6B, GPR137, GPR137B, GPR162, GPR37L1, GPRC5B, GPSM2, GPT2, GPX4, GPX7, GRIK5, GSTK1, GSTM3, GTF2I, GUK1, GULP1, HADHA, HADHB, HAPLN1, HEBP2, HEG1, HEPACAM, HEPN1, HES5, HES6, HEY1, HHIPL1, HIBCH, HIF1A, HIGD1A, HIGD2A, HK1, HMGCS1, HMGN3, HNMT, HOPX, HOXA4, HP, HSDL2, HSP90AA1, HSPA1A, HSPA5, HSPA8, HSPB6, HSPE1, HSPH1, HTATSF1, HTRA1, ID1, ID2, ID3, ID4, IDH1, IDH2, IFI44L, IGDCC4, IGFBP4, IGFBP5, IGFBP7, IGSF3, IL17D, IL17RD, IL33, INHBB, INSIG1, INSYN1, IP6K2, IRF2BP2, ITGA6, ITGA7, ITGAV, ITM2B, ITM2C, ITPKB, ITPR2, IZUMO4, JAK1, JAM2, KAT2B, KCNJ10, KCNJ16, KCTD12, KIAA1614, KIF1A, KIF1B, KIFAP3, KMT2B, LAMB2, LAMTOR4, LAMTOR5, LAP3, LAPTM4A, LASP1, LCAT, LDB2, LDHB, LDLR, LFNG, LGALS1, LGI4, LGR6, LIMCH1, LITAF, LMO3, LMO4, LONP1, LPIN1, LRIG1, LRP1, LRP10, LRP4, LRRC17, LRRN1, LTBP1, LTBP3, LUC7L, LUZP2, LYNX1, MAGED1, MAGI1, MAN2C1, MAP1A, MAP4, MARCKS, MARVELD1, MASP1, MB, MBD3, MED16, MED29, MEOX2, METTL9, MFAP3L, MFGE8, MGP, MGST3, MICOS13, MIF, MLC1, MLF2, MLLT1, MMD2, MMP28, MORF4L1, MPC1, MPDZ, MRFAP1, MRO, MRPL41, MRPS28, MSI2, MSMO1, MSTN, MT1E, MT1F, MT1G, MT1M, MT2A, MT3, MTARC2, MTCH1, MTMR10, MTPN, MTUS1, MVD, MXD4, MYBPC1, MYL6, MYO10, MYO6, MZF1, NAA38, NADK2, NAV1, NAV2, NBL1, NBR1, NCALD, NCAM1, NCAN, NCOA1, NDN, NDRG2, NDRG4, NDUFA1, NDUFA11, NDUFA12, NDUFA13, NDUFA3, NDUFA5, NDUFA6, NDUFA7, NDUFB1, NDUFB2, NDUFB3, NDUFB4, NDUFB5, NDUFB7, NDUFC1, NDUFC2, NDUFS3, NDUFS5, NDUFS7, NDUFV1, NEDD8, NEK9, NES, NFATC4, NFIA, NFIB, NFIX, NGRN, NHSL1, NID1, NINJ1, NIPSNAP2, NKAIN4, NLRP1, NMB, NME3, NNT, NOTCH1, NOTCH2, NPAS2, NPAS3, NPDC1, NPNT, NR2E1, NRCAM, NRXN1, NRXN2, NT5E, NTM, NTSR2, NUDT16L1, NUP214, NUPR1, OAZ1, OCIAD1, OFD1, OGFRL1, OLFML1, OSGIN2, OST4, P2RY1, PACS2, PAICS, PALLD, PAQR6, PAQR8, PARK7, PBXIP1, PCCB, PCGF6, PCSK5, PDE3A, PDLIM3, PEA15, PET100, PEX6, PFDN5, PFKFB3, PFKM, PGAM1, PGM1, PHGDH, PHLPP1, PHPT1, PIK3C2A, PIK3R3, PINK1, PINLYP, PIPOX, PITX2, PKM, PLA2G5, PLCD4, PLD3, PLEKHJ1, PLPP3, PLPPR4, PLXDC1, PLXNB1, PLXND1, PMP2, PMP22, PMPCB, PNISR, PNPLA6, PNPLA8, POLR2I, POLR2J, POLR2L, POMT1, PON2, POR, PPARGC1A, PPIF, PPP1R16A, PPP1R1B, PPP1R1C, PPP1R3C, PPP2CB, PPP2R5A, PRCP, PRDX1, PRDX2, PRDX5, PREX1, PREX2, PRKACB, PRKD1, PRKRIP1, PRNP, PRORP, PRPF3, PRXL2A, PSAP, PSAT1, PSD2, PSENEN, PTGDS, PTGFRN, PTN, PTPRZ1, PWWP3A, PYGB, PYGM, QKI, RAB1A, RAB30, RAB4B, RAB5A, RAB6A, RAB6B, RABAC1, RAMP1, RASSF2, RASSF4, RBCK1, RBM42, RBM6, RCBTB2, RDH11, RER1, RFTN2, RFX4, RGCC, RGMA, RGN, RGS12, RHBDD2, RHBDL3, RHEB, RHOBTB3, RHOC, RHOQ, RHOU, RIDA, RIMKLB, RIT2, RNASEK, RNF103, RNF11, RNF135, RNF167, ROBO2, ROBO3, RORB, RPL13A, RPL22, RPL34, RPL35, RPL36, RPL37A, RPL41, RPS10, RPS15, RPS16, RPS25, RPS26, RPS27, RPS28, RPS29, RPS5, RRAGA, RRBP1, RUFY3, RWDD1, S100A13, S100A16, S100A6, S100B, S1PR1, SALL2, SAMD9L, SARAF, SASH1, SAT2, SC5D, SCD, SCD5, SCG3, SCP2, SDC2, SDC3, SDCBP, SDHD, SELENOP, SELENOW, SEMA4A, SEPTIN11, SEPTIN2, SERF2, SERINC1, SERPINB6, SERPINE2, SERPINH1, SESN3, SETD5, SEZ6L, SFRP4, SFXN5, SGCB, SGSM2, SH3BGRL3, SH3GL1, SH3GLB1, SHC2, SHISA3, SHISA4, SHOX2, SIRPA, SKAP2, SKP1, SLC12A4, SLC13A3, SLC15A2, SLC18B1, SLC1A2, SLC1A3, SLC1A4, SLC20A2, SLC25A18, SLC25A23, SLC25A3, SLC25A33, SLC27A1, SLC27A5, SLC29A4, SLC2A5, SLC39A7, SLC3A2, SLC44A2, SLC48A1, SLC4A4, SLC6A1, SLC6A11, SLC6A9, SLC7A10, SLC7A11, SLCO1C1, SMARCD3, SMG9, SMIM29, SMIM7, SMOX, SNCAIP, SNTA1, SNTB1, SNX3, SORL1, SOX2, SOX21, SOX9, SPARCL1, SPIRE1, SPON1, SPPL2B, SPTAN1, SPTBN1, SPX, SREBF2, SRI, SRP9, SRPX, SRRT, SSR4, ST6GAL2, ST8SIA5, STAC, STK38L, STMN4, SUB1, SUGP2, SYPL1, SYT11, TAF13, TAGLN, TAPBP, TAPBPL, TBC1D10A, TBCB, TCEAL7, TECR, TFPI, TGFB3, THBS2, THRA, TIMM13, TIMM44, TIMP3, TJP1, TJP2, TLE5, TMBIM6, TMCO4, TMED1, TMED10, TMEM120A, TMEM132A, TMEM147, TMEM167B, TMEM178A, TMEM205, TMEM248, TMEM259, TMEM47, TMEM59L, TMEM9, TMEM9B, TMSB4X, TMT1A, TMX1, TMX2, TNC, TNPO2, TOMM7, TP53BP2, TP53INP2, TPI1, TRAPPC12, TRAPPC4, TRAPPC5, TRIB1, TRIL, TRIM4, TRIM9, TRIP6, TSC22D4, TSPAN3, TSPAN7, TTC39B, TTC7B, TTYH1, TTYH2, TTYH3, TUBA1A, TUBA1B, TUBB, TUBB2A, TUBB2B, TUBG2, TUFM, U2AF1L4, UBA52, UBAC1, UBC, UBE2H, UBL5, UBXN6, UGP2, UPK3BL1, UQCR10, UQCR11, UQCRB, UQCRC2, UQCRFS1, UQCRH, UQCRQ, USF2, USP8, VAMP3, VCAM1, VEGFA, VIM, VPS16, WASF2, WASF3, WDR1, WDR83OS, WDR91, WNT7A, YAP1, YJU2B, YPEL5, YWHAE, ZER1, ZFAND5, ZFP36L1, ZFP36L2, ZFYVE21, ZNF135, ZNF181, ZNF302, ZNF358, ZNF385A, ZNF423, ZNF626, ZNF692, ZNF703, ZSCAN18

Column: 13059_2024_3407_MOESM1_ESM.xlsx-Table_S2c-Unnamed_2
Genes (875): A1BG, ABCA8, ABHD17C, ABI2, ACOX2, ACSL3, ACTA2, ACTB, ACTG1, ADAM12, ADAM19, ADAM9, ADAMTS3, ADCY1, ADGRB2, ADGRG1, ADGRL2, ADGRV1, ADORA1, AFAP1L1, AGBL3, AGO2, AGRN, AGT, AGTR1, AIF1L, AKAP13, AKAP7, AKIP1, AKT2, AMER2, ANAPC11, ANK2, ANO1, ANXA1, ANXA2, ANXA5, ANXA6, APC, APLP2, APOBEC3G, APOC2, APOE, APOL3, APP, APRT, AQP4, ARAP3, ARF3, ARF5, ARGLU1, ARHGAP25, ARHGAP26, ARHGAP31, ARHGAP42, ARL8A, ARSJ, ASAP2, ASB11, ATOX1, ATP1A2, ATP2B1, ATP2B2, ATP5ME, ATP5MF, ATP5PD, ATP6V0C, B2M, B3GAT1, B3GAT3, B3GNT5, B4GALT5, BAALC, BACE2, BBOX1, BCAT1, BCHE, BEX1, BEX3, BFSP1, BMERB1, BMP5, BRK1, BSCL2, BST2, BTF3, C11orf87, C1QTNF3, C1QTNF6, C1orf115, C1orf226, C1orf54, C20orf202, C2CD4A, C2orf80, C3orf70, CAAP1, CADPS2, CALD1, CALM1, CAMK1G, CAMK2B, CAMK2D, CAMK2N2, CANX, CAPN6, CASP1, CASP3, CASP8, CBFB, CBX4, CCDC34, CCDC47, CCDC57, CCDC80, CCN4, CCND2, CCNH, CD151, CD163L1, CD34, CD47, CD59, CD63, CD74, CD9, CD99, CDC42EP3, CDH24, CDH6, CDK10, CDK14, CDK5R2, CDKN2B, CEND1, CENPK, CENPX, CETN2, CETN3, CFAP36, CH25H, CHCHD10, CHCHD2, CHD1, CHD5, CHMP1A, CHN1, CHRDL1, CHST11, CHST2, CHST7, CITED1, CKLF, CLEC18A, CLIC2, CLIC4, CLIP2, CLSTN1, CLU, CMBL, CMTM2, CMTM3, CNIH2, COA3, COL16A1, COL27A1, COL3A1, COL4A1, COL4A2, COL6A2, COLGALT2, COMMD6, COPS8, COTL1, COX20, COX4I1, COX6A1, COX6C, COX7B, COX7C, COX8A, COXFA4, CPNE2, CPNE5, CPVL, CPXM1, CREM, CRIM1, CRYBG1, CSGALNACT1, CSNK1A1, CSPG5, CST3, CSTF3, CSTPP1, CTDSP1, CTNNA1, CTNNBIP1, CTNND2, CTSB, CTSO, CYB5R1, CYRIA, CYTH3, CYTL1, DAG1, DAP, DBI, DCHS1, DCN, DCTN4, DCTPP1, DDX17, DHFR, DHRS13, DIPK2A, DKK3, DMAC1, DMD, DMRT2, DMRTA1, DNAH2, DNAL4, DOCK4, DOK2, DPM2, DPP4, DPYD, DPYS, DRC10, DSTN, DTX3L, DUSP5, DUT, DYNC2I2, DYNLT2B, ECE1, EGFLAM, EGFR, EGR1, EIF1AX, EIF4H, ELAVL2, ELAVL4, ELK1, ELK3, ELOB, ELOVL2, ELP4, EMC10, EMILIN1, EMP1, EMP2, ENO2, ENOSF1, ENTPD1, EPAS1, EPCIP, EPHB3, EPN2, ERAP1, ERAP2, ERFE, ERGIC1, ETV4, EVA1B, EXTL3, F2RL2, FAM111A, FAM131B, FAM133A, FAM181B, FAM3C, FAM78A, FAT3, FBLN2, FBXO3, FEM1C, FER, FGF14, FIBIN, FJX1, FKBP10, FKBP6, FLRT3, FMN1, FMO3, FN3KRP, FNDC3B, FNDC4, FOXB1, FRAS1, FREM2, FSCN1, FUNDC2, FZD3, G3BP1, GAA, GABARAPL2, GABBR2, GADD45A, GALNS, GANAB, GAP43, GAPDH, GAS1, GBA2, GBX2, GCSH, GDF15, GGCT, GINS2, GLDC, GLIPR2, GLUL, GNA12, GNAS, GNB2, GNG11, GNG5, GNG7, GOLM1, GPBP1, GPM6A, GPR153, GPRASP1, GPRC5B, GREB1L, GRIA3, GRM3, GRPEL2, GSG1L, GSPT2, GUK1, H1-10, H1-2, H2AC8, H2AZ2, H2BC21, H3-3A, H3-3B, HEXB, HEY1, HHEX, HIGD2A, HINT1, HMGB1, HMGN1, HMGXB3, HNMT, HNRNPA2B1, HOXB2, HOXB3, HOXD8, HRH1, HS6ST2, HSBP1, HSD17B11, HSPA8, HSPB1, HTRA1, ICMT, IGF1R, IGFBP2, IGFBP3, IGFBP4, IGSF10, IGSF3, IL12A, IL13RA2, IL17B, IL1RAP, IL27RA, IL33, IL6ST, IMMP1L, INHBA, INKA2, IRAK2, IRF2, IRF6, IRS2, IRX2, ISLR2, ITGA2, ITGA3, ITGA5, ITGA6, ITGB1, ITGB1BP1, ITM2C, JADE2, JAG1, JAM2, JUN, KAT2B, KCNA4, KCNF1, KCNIP1, KCNJ16, KCNJ5, KCNJ6, KCNK2, KCTD12, KCTD14, KIAA1671, KLHDC8A, KLHL4, KLHL9, KLRC2, KLRC3, KLRC4, KLRK1, LAMA2, LAMB3, LANCL2, LAPTM4A, LASP1, LDHA, LEF1, LFNG, LGALS1, LGALS2, LGI2, LGR4, LGR6, LIFR, LIPC, LMAN2, LMO1, LNPEP, LPAR5, LPAR6, LPCAT1, LRATD1, LRP1, LRP4, LRRC10B, LRRFIP1, LRTM3, LSM3, LSM6, LUC7L3, LYN, LZTS1, MACIR, MACROH2A1, MAF, MAGED1, MAGEH1, MAMLD1, MANF, MAP1B, MAP1LC3B, MAP3K1, MAPK1, MAPK10, MARK1, MATN2, MCHR1, MCTP1, MDK, MEF2C, MEIS1, MEST, METRN, MGAT5, MGAT5B, MGLL, MGP, MIF, MIF4GD, MLC1, MMP14, MMP9, MOCS2, MPG, MPPED2, MRAP2, MRC2, MREG, MRFAP1, MRPL36, MRPS7, MSI2, MSMP, MSN, MT2A, MT3, MTARC2, MTHFD2L, MTTP, MUC12, MYO10, MYO1B, NAB2, NADK2, NAV3, NCALD, NDE1, NDFIP1, NDUFA2, NDUFB11, NDUFB3, NDUFB4, NDUFB6, NDUFS4, NEB, NECAB2, NGFR, NHP2, NIBAN1, NLGN3, NLK, NME4, NOS2, NOTCH3, NPIPA1, NPM1, NPNT, NPTX2, NQO1, NR2F2, NREP, NRP2, NSA2, NSMCE1, NT5DC2, NT5E, NUDCD2, NUDT1, NUDT12, NUTF2, OAS3, OLFML1, OTOR, P3H4, P4HB, PALD1, PAM, PARK7, PARP8, PAX3, PCDH10, PCDH7, PCDH9, PCDHB10, PCDHB12, PCDHB2, PCDHB5, PCNX3, PCYOX1L, PDE1C, PDGFA, PDIA6, PDLIM5, PGAP1, PHC2, PHF12, PHKB, PI4KA, PIAS2, PJA2, PKIB, PKIG, PLAC1, PLD5, PLEKHH2, PLEKHH3, PLGRKT, PLK2, PLOD2, PLTP, PLXNB2, PMAIP1, PNMA2, POLR2G, PON2, POSTN, POU3F3, PPFIBP2, PPIA, PPP1R14B, PPP1R3B, PPP2CA, PRAG1, PRCP, PRDX5, PRELID1, PRKACB, PRKAR1A, PRKCB, PRKCH, PRKD3, PSD4, PTGIS, PTGS1, PTK2B, PTMS, PTN, PTPMT1, PTPRD, PTPRT, PTPRZ1, PTTG1, PTX3, PXMP2, PYCARD, QPCT, QPRT, QSER1, RAB1A, RAB31, RAB34, RAB36, RAB5C, RACK1, RAMP1, RAMP2, RANBP3L, RAPGEF4, RAPGEF5, RAPH1, RASA1, RASEF, RBBP8, RBPMS, RBPMS2, RBX1, RCN1, RDM1, RET, RFX3, RGS10, RHOA, RHOC, RHOU, RIMS4, RNF128, RNF145, RNF157, RNF213, ROBO1, RP1L1, RPA3, RPH3A, RPL13, RPL15, RPL19, RPL21, RPL23A, RPL24, RPL26L1, RPL27, RPL27A, RPL29, RPL30, RPL34, RPL35, RPL35A, RPL37A, RPL38, RPL41, RPL9, RPN1, RPS13, RPS14, RPS15A, RPS23, RPS24, RPS25, RPS27, RPS27A, RPS3A, RPS6, RPS6KA3, RPSA, RRAS, RTN1, RTN3, RUBCNL, RUFY3, RUNX1, S100A11, S100A16, S100B, SALL1, SAMD14, SATB2, SBF2, SCARA3, SCARB2, SCCPDH, SCN3A, SCRN1, SDAD1, SDC2, SEC14L1, SEC61G, SELL, SEMA6A, SEMA6D, SEPTIN11, SEPTIN9, SERPINE2, SERPINH1, SETD7, SGCB, SGCE, SGIP1, SH2B3, SH3BGRL3, SH3PXD2B, SHISA6, SHISA9, SIPA1L2, SKP1, SLC10A4, SLC12A2, SLC16A2, SLC1A3, SLC20A1, SLC27A3, SLC2A10, SLC39A8, SLC41A3, SLC4A10, SLC4A4, SLC6A1, SLC8A1, SLFN11, SLIT1, SLIT2, SMAD5, SMARCA2, SMIM3, SNN, SNRK, SOCS2, SOD1, SOD3, SOX9, SPACDR, SPARC, SPARCL1, SPATS2L, SPNS3, SPRY1, SPRY2, SPRY4, SQSTM1, SRGAP2, SRI, SRP9, SSBP2, ST3GAL6, ST6GALNAC5, ST8SIA1, ST8SIA5, STAC2, STEAP3, STMN3, STX1B, SUB1, SUMO2, SYT11, SYT17, TAF1C, TAF7, TAGLN2, TBC1D1, TBCA, TCEAL7, TCF25, TEAD1, TEK, TENT4A, TEX264, TFCP2L1, TFPI, TGFBR3, THBS2, THOC3, THRB, TIAM1, TIAM2, TIMP1, TIMP2, TLCD1, TLE1, TMBIM6, TMED4, TMED9, TMEM100, TMEM106B, TMEM106C, TMEM107, TMEM171, TMEM178A, TMEM178B, TMEM18, TMEM37, TMEM51, TMEM54, TMEM9, TMSB10, TMSB4X, TNF, TNFAIP3, TNFRSF12A, TNFRSF19, TNFRSF4, TOMM7, TP53AIP1, TPCN1, TPP1, TPPP3, TPST2, TPT1, TRIB2, TRIL, TRIM37, TRMT112, TSC22D1, TSPAN5, TTC9B, TTYH3, TUBA1B, TUBB2A, TUBB2B, TXLNB, TXNDC15, UBA1, UBA7, UBAC2, UBB, UQCR10, UQCRQ, USP10, VAMP5, VAPA, VBP1, VDAC1, VEGFB, VGLL4, VIM, VOPP1, WASHC3, WDR41, WEE1, WFDC1, WIPF3, WLS, WNT3, WNT6, WSB1, YES1, YWHAH, YWHAQ, ZBED11, ZCCHC14, ZCCHC9, ZDHHC23, ZEB1, ZFP36L1, ZIC1, ZIC2, ZNF217, ZNF22, ZNF300, ZNF503, ZNF578, ZNF771, ZP3, ZYX

Column: 13059_2024_3407_MOESM1_ESM.xlsx-Table_S2c-Unnamed_3
Genes (930): AARS1, ABHD17C, ACADM, ACBD7, ACO2, ACOT13, ACTB, ACTG1, ACTN1, ADA, ADAMTS2, ADCYAP1R1, ADGRB1, ADGRB2, ADGRG1, ADISSP, ADRA1D, AEBP1, AFAP1L1, AFDN, AGPAT1, AGXT, AIMP2, AKIRIN1, AKT2, ALDH1A3, ALDH5A1, ALDH6A1, ALKAL2, AMH, AMIGO2, ANKRD13C, ANO6, ANP32E, ANXA2R, APBA2, APH1A, APLP2, AQP4, ARAP2, ARC, ARFRP1, ARHGAP9, ARHGEF2, ARHGEF25, ARID2, ARMCX6, ARPC1A, ASTN1, ATF4, ATF5, ATG101, ATP1A2, ATP1B2, ATP2A2, ATP2B4, ATP5F1A, ATP5F1B, ATP5F1D, ATP5F1E, ATP5IF1, ATP5ME, ATP5MG, ATP5MJ, ATP5MK, ATP5PO, ATP6AP1, ATP6AP2, AURKAIP1, B2M, B4GALT5, B4GAT1, B9D2, BAMBI, BANF1, BCAN, BCAP31, BEX3, BHLHE41, BMP1, BMP7, BRD2, BST2, BTBD17, BTF3, C11orf96, C19orf53, C6orf15, C6orf62, C6orf89, CA12, CADM4, CADPS, CALM1, CALR, CAND1, CANX, CAP1, CBR1, CBR3, CBX3, CCDC107, CCDC167, CCDC184, CCDC80, CCDC85B, CCND2, CCNI, CCNL2, CCT2, CCT6A, CD151, CD24, CD63, CD81, CD99, CD99L2, CDC25B, CDC37, CDC42EP1, CDH2, CDH4, CDK2AP2, CDK4, CDKN2A, CDKN2B, CDKN2C, CEBPB, CEBPD, CEBPG, CENPB, CETN2, CFAP300, CHCHD2, CHKA, CHLSN, CHMP2A, CHP1, CIPC, CIRBP, CKB, CLASP1, CLDN10, CLIP2, CLK2, CLMP, CLPTM1, CLSTN1, CNN2, CNOT2, CNTNAP3B, COL16A1, COL23A1, COL26A1, COL4A6, COMMD6, COPE, COQ9, COX4I1, COX5A, COX5B, COX6B1, COX6C, COX7A2, COX7B, COX7C, COXFA4, CPNE2, CPNE5, CPSF6, CREB5, CRIM1, CRLS1, CRYZ, CSKMT, CSNK1E, CSNK2B, CSPG5, CST3, CTNNA1, CTSF, CTSL, CUTA, CUX1, CXCL14, CXCR4, CYB5R2, CYCS, CYP27B1, CYP4V2, DAPK2, DBI, DBX2, DCAF8, DCTN2, DCTN3, DDIT3, DDR1, DDR2, DDX3X, DDX56, DECR1, DENND2A, DISP3, DLD, DLGAP4, DMRT1, DNER, DNPH1, DPM3, DPP7, DSTN, DTNA, DTX3, DUSP5, DYNC1H1, DYNC1LI2, DYNLT1, DYRK2, EBF4, ECI1, ECSIT, EDF1, EEF1A1, EEF1AKMT3, EEF1D, EEF1G, EEF2, EIF2S3, EIF3K, EIF3L, EIF4A1, EIF5, ELOB, EMP3, ENDOD1, ENO1, ENTPD2, ENTPD6, EPAS1, EPHA2, EPHB2, EPHX2, EPN1, ERF, ERICH3, ESRRB, ETV1, ETV4, EVA1C, EYA4, F11R, F2R, FAABTP, FABP3, FABP5, FABP7, FAM181A, FAM181B, FAM3A, FAM3C, FAP, FAU, FAXDC2, FBF1, FBXO32, FDPS, FGFBP3, FGFR3, FGFRL1, FHL1, FHL2, FIBP, FIS1, FJX1, FLNA, FOXG1, FOXK1, FRS2, FTH1, FTL, FZD9, G0S2, GABARAPL2, GABRE, GAPDH, GAREM2, GAS1, GATM, GCSH, GDF15, GDI1, GLDC, GLI1, GLIPR1, GLUD1, GMPR, GNAS, GNB2, GNG11, GNG5, GNG7, GNLY, GPM6A, GPR37L1, GPX4, GPX7, GRIA1, GRM3, GRSF1, GSTP1, GTF2I, H2AZ2, HELB, HEPACAM, HEPN1, HERPUD1, HES1, HES5, HEY1, HGFAC, HHIP, HIF1A, HIGD2A, HINT2, HIP1, HM13, HMGN2, HNRNPA1, HNRNPA2B1, HNRNPDL, HOMER3, HS6ST1, HSBP1, HSDL1, HSP90B1, HSPA2, HSPA9, HSPB1, HTATIP2, HYI, IARS2, IDH3A, IDH3B, IDH3G, IDS, IER5, IFI27L1, IFI27L2, IFT43, IGFBP2, IGSF21, ILDR2, ILF2, INKA2, INPP5D, IRAK1, IRAK3, IRAK4, IRX3, ISOC2, ITGA5, ITGB8, ITM2C, ITPKA, ITPRIP, ITPRIPL2, JAG1, JTB, JUN, JUND, KBTBD11, KCNC4, KCND3, KCNG1, KCNIP1, KCNJ16, KCNJ4, KDELR2, KDELR3, KIF1B, KIFC3, KITLG, KLHDC8A, KLHL9, KRR1, KRT82, KRTCAP2, LAMTOR1, LAMTOR2, LAMTOR5, LAP3, LAPTM4B, LCAT, LDHB, LFNG, LGALS1, LGI1, LGMN, LGR4, LGR6, LINGO1, LLPH, LMAN2, LMO4, LRATD2, LRP1, LRPAP1, LRRC40, LRRN3, LSM6, LYPLA1, MACF1, MAEL, MAFF, MAGED1, MAP2K1, MAPK4, MARCHF9, MASP1, MAT2A, MBD6, MCRIP2, MDH2, MDK, MDM2, MEA1, MEST, METRN, METTL1, MGAT5B, MGST3, MICA, MICOS10, MIEF1, MKKS, MLC1, MLEC, MLF2, MPC2, MRAS, MRFAP1, MRPL15, MRPL20, MRPL24, MRPL36, MRPL38, MRPL51, MRPS2, MRPS21, MRPS26, MSTO1, MT2A, MT3, MTCH1, MYBL1, MYCBP, NAB2, NACA, NARS1, NAT14, NCAN, NCSTN, NDFIP1, NDRG4, NDUFA1, NDUFA13, NDUFA2, NDUFA5, NDUFA6, NDUFA8, NDUFAB1, NDUFB1, NDUFB10, NDUFB11, NDUFB2, NDUFB6, NDUFB7, NDUFB9, NDUFC2, NDUFS2, NDUFS3, NDUFS5, NDUFS6, NDUFS7, NDUFV1, NDUFV2, NEDD9, NELL2, NEMP1, NES, NETO2, NFIB, NFYC, NGEF, NHP2, NIPSNAP2, NME2, NOS2, NOTCH1, NOTCH3, NPC2, NPDC1, NPEPL1, NREP, NRP1, NSMF, NUDT3, NUP107, NXPH1, NXPH4, OAZ2, OCIAD1, OCIAD2, OGDH, OLFM1, OLIG1, OS9, OTX2, OXCT1, PABPC1, PABPC4, PACS2, PARK7, PAXX, PBX1, PBXIP1, PCDHB11, PCDHB14, PCDHB6, PCED1A, PDCD6, PDE1C, PDGFA, PDIA3, PDLIM1, PDLIM3, PDPR, PEA15, PEG10, PEG3, PEMT, PER3, PFDN5, PGLS, PHACTR1, PHB2, PHPT1, PI4KB, PINK1, PIP4K2C, PJA2, PKM, PLEKHG3, PLPP2, PLPP3, PLTP, PMEPA1, PNMA2, PNMA3, POLR2J, POLR2L, POLR3GL, PON2, POU3F4, PPDPF, PPHLN1, PPIA, PPP1CB, PPP1CC, PPP1R14B, PPP1R3G, PPP2R2C, PPP2R3B, PPP2R5A, PPT1, PRDX2, PRDX4, PRDX5, PRDX6, PREX1, PRKAB2, PRKCSH, PRNP, PRRX2, PSMA2, PSMB1, PSMB4, PTCH1, PTCH2, PTMS, PTN, PTP4A2, PTPRA, PTPRR, PTPRZ1, PUS7L, PXDC1, PYGB, R3HDM2, RAB13, RAB34, RABAC1, RABGGTB, RAC1, RACK1, RAMP1, RAP1B, RASEF, RASSF10, RASSF2, RBCK1, RBM3, RBM8A, RBP1, RCAN1, RCN1, RFX4, RGS12, RGS16, RGS6, RHBDD2, RHEB, RIMS4, RIOX1, RIT2, RLIG1, RMI2, RNF181, RNF212, RPL10, RPL10A, RPL11, RPL12, RPL13, RPL13A, RPL14, RPL17, RPL18, RPL18A, RPL21, RPL22, RPL24, RPL26, RPL27A, RPL28, RPL29, RPL3, RPL30, RPL32, RPL34, RPL35A, RPL36A, RPL36AL, RPL37, RPL37A, RPL38, RPL39L, RPL4, RPL41, RPL5, RPL6, RPL7, RPL8, RPL9, RPLP0, RPLP1, RPLP2, RPN2, RPS10, RPS12, RPS13, RPS14, RPS15, RPS15A, RPS16, RPS17, RPS18, RPS19, RPS19BP1, RPS2, RPS20, RPS21, RPS23, RPS25, RPS27, RPS27A, RPS27L, RPS28, RPS29, RPS3, RPS3A, RPS4X, RPS5, RPS6, RPS7, RPS8, RPS9, RPSA, RRAGC, RRBP1, RTN3, S100A10, S100A13, S100A16, SACS, SALL1, SALL2, SAP30BP, SAPCD2, SARAF, SAXO6, SCAF11, SCAMP3, SCAND1, SCD, SCD5, SCN8A, SDC3, SDHA, SDK1, SEC11A, SEC14L1, SEC61A1, SEL1L, SEPHS2, SERPINB6, SERPINF1, SERPINH1, SESN3, SEZ6, SF1, SFRP1, SFRP4, SH2B2, SH2D4A, SH3PXD2B, SHMT2, SIRPA, SIX5, SKAP2, SKP1, SLC11A2, SLC13A5, SLC18B1, SLC1A3, SLC20A2, SLC24A3, SLC25A4, SLC25A5, SLC25A6, SLC27A1, SLC29A4, SLC35E3, SLC38A1, SLC38A2, SLC3A2, SLC4A8, SLC67A1, SLC6A1, SLC6A11, SLC6A9, SLC7A2, SLIRP, SLITRK2, SMDT1, SMG9, SMIM19, SMIM26, SMIM3, SNED1, SNRPD2, SNX3, SNX5, SORCS2, SOX12, SOX2, SOX3, SPARC, SPCS2, SPON1, SQLE, SREBF2, SRI, SRRM2, SRSF11, SSBP4, SSR1, SSR2, SSR4, ST8SIA5, STEAP1B, STK17A, STON2, STUB1, SUCLG1, SUGP2, SYT11, SYT17, TAMALIN, TAPBP, TBCA, TBK1, TCF25, TCF3, TCIM, TEAD2, TENM2, TFRC, TGFB3, TGFBI, THAP2, THSD4, TIMP1, TIMP3, TLE5, TMBIM4, TMED10, TMED9, TMEM117, TMEM129, TMEM176B, TMEM184B, TMEM185B, TMEM205, TMEM233, TMEM258, TMEM259, TMEM9, TMSB10, TMSB4X, TMT1A, TMTC3, TNFRSF12A, TNRC18, TOMM40, TOMM6, TOMM7, TPD52L2, TPI1, TPM2, TPM3, TPT1, TRAP1, TRAPPC6A, TRIB1, TRIB3, TRIL, TRIM24, TRIM9, TRIO, TRIR, TSFM, TSPAN12, TSPAN18, TSPAN3, TSPAN31, TSPAN7, TSPAN8, TSTD1, TTYH1, TTYH3, TUBA1B, TUBB, TUBB2A, TUBB2B, TUFM, TWF1, TWIST2, TXNIP, TYW3, UBA52, UBB, UBC, UBE2M, UBE2S, UBL4A, UBL5, UBQLN4, UCHL1, UFC1, UGP2, UNC13A, UNC13C, UPP1, UQCC3, UQCR11, UQCRB, UQCRFS1, UQCRH, UQCRQ, USF2, VAPA, VBP1, VCP, VEGFB, VIM, VMA21, VXN, WARS1, WDR83OS, WDR90, WFDC1, WIZ, XPOT, XYLT1, YBX3, YEATS4, YIPF3, ZBTB39, ZCRB1, ZDHHC22, ZFAND3, ZFAND6, ZFC3H1, ZFP36L2, ZFPM1, ZMPSTE24, ZNF217, ZNF226, ZNF229, ZNF274, ZNF275, ZNF404, ZNF428, ZNF541, ZNF544, ZNF641, ZNF662, ZYX
